Gene lists read by software from the paper's tables and supplementary files (Rummagene). Names were converted to human gene symbols, whatever the organism studied; row order is not kept.

Genes (13): ANPEP BSG CD14 CD209 CD44 CD68 CD80 CD86 FCGR2B ICOSLG MRC1 TGM2 TLR4
Column: v1.xml-Table_1-Antigen

Paper: PMC4297257
